Paper: PMC8947704
Source: Rummagene, which extracts columns of genes from supplementary tables. Genes are given as human symbols even where the study used another organism, and not in the table's order.

Column: cells-11-01058.nxml--Names
Caption: a requisite role during spermatogenesis, which largely belong to the USP and UCH family (**Table 2**)  Overview of DUBs associated with spermatogenesisUSP2USP7USP8USP9YUSP9XUSP14USP26UPS42UCHL1UCHL3UCHL4UCHL5CYLD
Genes (11): CYLD, UCHL1, UCHL3, UCHL5, USP14, USP2, USP26, USP7, USP8, USP9X, USP9Y
